Paper: PMC2896671
Source: Rummagene, which extracts columns of genes from supplementary tables. Genes are given as human symbols even where the study used another organism, and not in the table's order.

Column: JBB2010-361841.nxml--Accession_No
Caption: requirement for high expression levels and were chosen as representatives for each functional category (**Table 2**)  Biomarkers for influenza vaccine toxicityNM_172019TRAFD1IFRD1NM_001033691MX2NM_172222PSMB9TAP2TAPBPPSME1AF065438LGALS9TIMP1CSF1CXCL9CXCL11AJ302054
Genes (12): CSF1, CXCL11, CXCL9, IFRD1, LGALS9, MX2, PSMB9, PSME1, TAP2, TAPBP, TIMP1, TRAFD1
